Paper: PMC10691978
Source: Rummagene, which extracts columns of genes from supplementary tables. Genes are given as human symbols even where the study used another organism, and not in the table's order.

Column: 43032_2023_1305_MOESM4_ESM.xlsx-cox_results-Table_S1_Univariate_cox_analysis_result_for_23_overlapping_genes
Caption: Angiogenesis-, EMT-, and hypoxia-related gene sets were retrieved from the Molecular Signatures Database. Table **S1**  High resolution image (XLSX 11.1 KB)
Genes (23): AGT, CAVIN1, CDKN2B, CXCL1, E2F1, GNG11, HEPACAM, HSPB2, ID1, IFNG, IGFBP5, IL1A, ING2, KL, MMP9, PMVK, SERPINE1, SFN, SIX1, SOX2, TNFSF15, VENTX, ZFP36
